Gene lists read by software from the paper's tables and supplementary files (Rummagene). Names were converted to human gene symbols, whatever the organism studied; row order is not kept.

Genes (12): CD44, DLAT, DLD, FDX1, FGFR3, GATA3, GLS, IGF2BP2, LIAS, MIF, PDHA1, PDHB
Column: peerj-11-15088-s012.xlsx-Comparison_between_cells-CDKN2A_2
Caption: q-RCR raw data  Click here for additional data file

Genes (71): ACP6, AGTR1, ALDH1L2, APCDD1L, ATP8B1, ATP8B2, BCS1L, CCDC80, CCN2, CD248, CHMP4C, CLIC4, COL6A2, COL6A3, COL8A1, COPZ2, CPE, CSPG4, CTPS2, DPYSL2, DPYSL3, EPHA3, FAM20C, FASTKD1, GANAB, GAS7, GNB4, GSN, HARS2, HSPG2, ISCU, KCNH4, KCNJ8, LCOR, LGALS1, MAP1A, MAPRE2, MMAA, MYADM, NES, NFIA, NTNG1, OGN, OSBPL10, PDGFD, PID1, PIGA, PLSCR4, PNMA1, RAB3IL1, RBMS3, RBP1, RPS6KA1, SERPINE2, SETBP1, SFRP2, SIRT5, SYDE1, TCF4, TGFB1I1, TGFB3, THUMPD2, TIMP2, TIPE3, TNC, TRIM11, USP3, WDR45, ZNF680, ZNF700, ZNF721
Column: peerj-11-15088-s003.docx-0-Symbol
Caption: Univariate Cox regression and Kaplan–Meier analysis of 71 cuproptosis related genes in TCGA  Click here for additional data file

Paper: PMC10083007
